Source: Rummagene, which extracts columns of genes from supplementary tables. Genes are given as human symbols even where the study used another organism, and not in the table's order.

Genes (14): CXCR5, CTRB2, CTRC, MMP23B, KRT19, PNLIP, SPINK1, CCL13, AMY2A, AMIGO2, CLDN10, SERPINA1, CLDN19, ADGRF4
Column: 41598_2020_Article_68507.nxml--Gene_symbol
Caption: that acinar-related genes were downregulated in metastatic lesions such as pancreatic lipase (PNLIP) and chymotrypsinogen**2**  Top most differentially expressed genes in metastatic lymph nodes vs primary insulinomas. In bold genes used for validation with qRT-PCRCTRB2PNLIPAMY2ACTRCKRT19MMP23BAMIGO2VWF5ASERPINA1SPINK1CLDN10CLDN19GAPJB1ADGRF4CXCR5CCL13

Paper: PMC7360586
